Paper: PMC5607420
Source: Rummagene, which extracts columns of genes from supplementary tables. Genes are given as human symbols even where the study used another organism, and not in the table's order.

Column: IAI.00074-17_zii999092172sd2.xlsx-All_proteins-Unnamed_8
Caption: Supplemental material
Genes (174): A2M, ABCB6, ABCC4, ACACA, ACHE, ACTA2, ACTB, AHSG, AK2, ANK1, ANXA1, ANXA2, APOA1, APOC3, APOD, APOH, AQP1, ART4, ATP12A, ATP1B2, ATP1B3, ATP7A, ATP9B, AZGP1, BCAM, BLMH, BLVRB, BSG, C4A, C4B, C4orf50, CALML3, CAT, CCRL2, CCT4, CCT8, CD36, CD44, CD46, CD47, CD55, CD58, CD59, CD99, CDSN, CFB, CFI, CLU, CPOX, CR1, ECM1, EEF2, EIF4A2, ENO1, EPB41, EPB42, EPPK1, F11R, F2, FAM234A, FAS, FGA, FGB, FGG, FTH1, GAPDH, GC, GGCT, GGT1, GSN, GYPA, GYPC, H4C1, HBA1, HBB, HBD, HBG1, HGFAC, HP, HPX, HSP90AA1, HSPA5, HSPA6, HSPB1, ICAM3, ICAM4, ITGA2B, ITGA4, ITGB1, ITIH4, KEL, KNG1, KPLCE, KPNB1, LAMP1, LGALS3, LMNA, LTF, LYZ, MAP2K3, MPP1, NCCRP1, NCSTN, NECTIN1, NPC1, NPTN, PARK7, PC, PIEZO1, PIP, PKM, PLXNA1, POF1B, PPIA, PRDX1, PRDX2, PTPRA, PVR, RAC1, RAN, RAP1A, RELL1, RHAG, RHCE, S100A4, S100A6, SBSN, SCARB2, SEMA7A, SERPINA1, SERPINA7, SERPINC1, SIDT2, SLC11A2, SLC12A6, SLC12A7, SLC14A1, SLC16A1, SLC1A5, SLC22A23, SLC29A1, SLC2A1, SLC2A14, SLC2A4, SLC30A1, SLC3A2, SLC40A1, SLC43A1, SLC43A2, SLC43A3, SLC4A1, SLC4A2, SLC6A9, SLC7A1, SLC7A5, SNCA, SPN, SPTA1, SPTB, STOM, TF, TFRC, TKT, TM9SF3, TMEM63B, TPI1, TPM3, TUBA1B, TXN, UBC, VDAC2, VDAC3, XK, YWHAB

Column: IAI.00074-17_zii999092172sd2.xlsx-Membrane-proteins-renormalized-Unnamed_8
Caption: Supplemental material
Genes (78): ABCB6, ABCC4, ACHE, AQP1, ATP12A, ATP1B3, ATP7A, BCAM, BSG, CCRL2, CD36, CD44, CD46, CD47, CD55, CD58, CD59, CD99, CR1, EPB42, F11R, FAM234A, FAS, FGG, GGT1, GYPA, GYPC, ICAM3, ICAM4, ITGA2B, ITGA4, ITGB1, KEL, LAMP1, MPP1, NCSTN, NECTIN1, NPC1, NPTN, PARK7, PIEZO1, PLXNA1, PTPRA, PVR, RAC1, RAP1A, RELL1, RHAG, RHCE, SCARB2, SIDT2, SLC11A2, SLC12A6, SLC12A7, SLC14A1, SLC16A1, SLC1A5, SLC22A23, SLC29A1, SLC2A1, SLC2A14, SLC2A4, SLC30A1, SLC3A2, SLC40A1, SLC43A1, SLC43A2, SLC43A3, SLC4A1, SLC4A2, SLC6A9, SLC7A1, SLC7A5, SPN, STOM, TFRC, TM9SF3, XK
